Gene lists read by software from the paper's tables and supplementary files (Rummagene). Names were converted to human gene symbols, whatever the organism studied; row order is not kept.

Genes (105): ABCC1 ADAM23 SRXN1 PIR TSPAN7 NXPE3 NAMPT HJURP P2RY6 MSC TXN CES1 UCHL1 PCK2 POPDC3 ASNS GPX2 ALDH3A2 AKR1C1 CAMKK1 FZD7 ABCC2 TKT GLA SLC6A6 DOCK10 HAUS7 PTGR1 G6PD KIAA0319 CBR1 ALDH3A1 CDKN2B MAP2 FTH1 NRCAM NLN ASF1A NFE2L2 HMOX1 SERPINE1 MEGF9 LRP12 TALDO1 TFRC GPC1 OSGIN1 SLC38A6 NQO2 TM4SF20 ABCG2 MCM10 SQSTM1 CBR3 UNKL MGMT GCLC DGKG TRIM16 TXNRD1 NEIL3 RRM2 IDH1 TGFB2 SPANXA1 PRDX1 SORD NQO1 LRP8 SPANXB1 DEGS1 GALNT13 PPAT CCDC77 SPP1 MAFG AGFG1 ABHD4 SFN CCND3 C1S ABCB6 ASPH NR0B1 HTATIP2 PGD HSPA1B AKR1B10 CPLX2 PA2G4 SLC7A11 AKR1C3 GSR ACKR3 EPHX1 ME1 F2RL2 NCF2 CYP4F11 GCLM HGD CLN5 DDC L3HYPDH BLVRB
Column: 41388_2025_3459_MOESM3_ESM.xlsx-Sheet1-NRF2_gene_targets_from_NSCLC

Genes (205): GATD3 HBE1 FASTKD2 KIFC3 HIF1A ACO1 SPRY3 FECH STARD13 CPEB3 NFE2L2 ZMYND8 FTH1 ANKRD30BL NECTIN1 CD226 IGF2R SSH1 AZIN1 MAPRE3 GCNT3 GSTP1 ABCC5 NUMBL SORBS2 PRKCB DENND4C PLAAT2 CASC3 PDCD1LG2 CLIP4 HMOX1 PPARGC1B CAMK2D KRABD4 P2RY10 NKAIN1 KCNN3 NHSL3 DST FLNB GPI SRXN1 PIP5K1C IFT74 TEC MFSD11 TLNRD1 PLA2G6 HBB CDK6 GDF15 ADAMTS12 SEC61B ST6GALNAC1 DUSP5 NEUROD4 BICDL1 BRD2 CD83 THBS1 PARN DUSP2 GPNMB ILRUN HERC1 CPEB2 DGCR6L ASIC2 LRRC8D ARID3A PIR MAFG ELN EHMT1 OR2AT4 EIF4G3 UNKL LRP8 TSC22D1 ERC2 ME1 BCL2L11 ZNF469 BEND6 TFE3 GSR AKIRIN2 RSPH6A CAND1 ABCB6 CEBPA DNAJA2 MTF2 FSD1L PRDM1 VCP ATXN1 NUP153 RASSF6 CD27 TMEM121 HGD TNFRSF1A ANKRD11 ZNF3 ZFAT IRF2BPL SLCO5A1 RNF213 ABCB9 HTATIP2 IPO7 EXOC7 ALPI TNFRSF8 TANK CHST11 ANO4 FAM219A IFRD1 STXBP4 ADO GCLM RFFL TBL1X LY9 RAB10 PMF1 HTRA3 PMAIP1 RXRA PSMA3 SLC7A11 VEZF1 SQSTM1 SLC14A2 SLC3A2 CDK17 LBR MKLN1 COL24A1 SH2D6 PDCD6IP MYC FAM76B CLTC TRIM56 SLC25A25 TMEM245 CREBZF NES GRM8 UBE2E2 IRF2 WDR81 RAB35 NQO1 RASAL3 PPIF TKT H4C8 RNF220 ATXN3L CWC27 PEX5L SLAMF7 GCLC GABBR2 UBC PTGES3 EPB41 MSL3 SLC48A1 TXN KEAP1 GSTM5 AMN1 TBXAS1 BMP10 SAR1B YWHAG WIPI2 PRKACB ARRDC3 AIFM2 SEMA7A NPLOC4 SETBP1 PRDX1 ROCK1 DCUN1D4 TNFSF14 PGRMC2 TMTC3 MAPT MPPE1 ZNF148 FTL RCAN1 CMPK1 ACTR10 MOV10L1 TXNRD1 DAD1
Column: 41388_2025_3459_MOESM3_ESM.xlsx-Sheet1-NRF2_gene_targets_from_lymphoblastoid_cells

Genes (146): HDDC3 PHKG2 ABCC1 CDO1 PRKCA PTPN6 CHP1 WWTR1 BECN1 VDAC2 KLF2 ATM MDM2 PEX12 IREB2 NOX4 ACADSB PGD ZEB1 ALOX15 MYB SOCS1 DCAF7 DUOX2 LPCAT3 FADS2 PRKAA1 BRPF1 CYP4F8 YTHDC2 SLC39A7 ALOX5 ACVR1B G6PD ACSF2 FADS1 PRKAA2 PAQR3 ELAVL1 PEX3 AEBP2 MYCN POM121L12 AMN NOX1 EMC2 AGPAT3 ATF3 CGAS NOX3 DLD AQP8 HMOX1 MICU1 TP53 ALOX12B PEX2 CYGB TTPA MDM4 TRIM46 CLTRN IL6 TNFAIP3 TAFAZZIN ACO1 DUOX1 CIRBP KRAS GRIA3 MAPK3 ATP5MC3 AGPS TGFBR1 ALOX12 SELENOI CTSB MMD CYBB TIMM9 IDH1 QSOX1 GPAT4 ACSL4 SLC1A5 ADAM23 CS ELOVL5 PEBP1 NDRG1 FBXW7 BAP1 CHAC1 TRIM26 ALOXE3 CDCA3 MIB1 SMPD1 DDR2 GSK3B MLLT1 OSBPL9 LIFR POR CYB5R1 PTEN SMAD7 GSTZ1 LYRM1 AQP3 SMG9 TFRC NRAS PEX6 STING1 LCE2C INTS2 HRAS MAPK8 ACSL1 NCOA4 CPEB1 KDM5A SNCA GOT1 DNAJB6 SLC7A11 CD82 NOX5 PHF21A KEAP1 FAR1 SIRT3 YAP1 IFNG TF AQP5 TOR2A SLC11A2 LONP1 MAPK1 ALOX15B MTCH1 RPL8 EGFR TGFB1
Column: 41388_2025_3459_MOESM4_ESM.xlsx-currated_ferroptotic_datasets-pro-ferroptotic_markers

Genes (140): AHCY TP63 NR4A1 PARP11 SUV39H1 GCLC PARP6 PEDS1 CA9 AKT1S1 PARK7 DECR1 ATF2 IL6 ATF4 TFAP2A PRDX1 USP11 CREB3 PTPN18 RBMS1 PARP3 MTOR SQSTM1 SCD PARP4 FTL ABHD12 KDM3B PDSS2 KIF20A NCOA3 HSF1 SIRT6 CISD2 GOT1 CREB1 PRKAA2 MTF1 GSTM1 SIRT1 NUPR1 PDK4 SLC7A11 LCN2 PARP16 SIRT3 PIK3CA NF2 FABP4 PROM2 G6PD TP53 STAT3 VCP GCH1 PARP9 MLST8 ARF6 CD44 SREBF2 KLHDC3 ACSL3 CAMKK2 MPC1 PARP14 BRD2 NFS1 BRD3 TRIB2 PLA2G6 BEX1 CISD3 NR5A2 NEDD4L NEDD4 CREB5 AKR1C3 MUC1 AKR1C1 CAV1 SRC RARRES2 BRDT FADS2 KDM4A BCAT2 LAMP2 ETV4 HIF1A STK11 PML CDH1 PARP10 SREBF1 COPZ1 USP35 PARP12 CBS GPX4 AIFM2 FH PARP8 PARP1 AR CISD1 P4HB MGST1 ISCU RRM2 VDAC2 PARP15 EZH2 GDF15 NFE2L2 CDKN1A PPARA SLC40A1 DHODH BRD4 GALNT14 FTMT PARP2 HSPB1 CDC25A CP CHMP5 ABCC5 TFAM SIAH2 PANX2 RPTOR FTH1 AKR1C2 CHMP6 MEF2C FXN OTUB1 PRDX6 SRSF9
Column: 41388_2025_3459_MOESM4_ESM.xlsx-currated_ferroptotic_datasets-anti-ferroptotic_markers

Paper: PMC12336050
